Paper: PMC2859817
Source: Rummagene, which extracts columns of genes from supplementary tables. Genes are given as human symbols even where the study used another organism, and not in the table's order.

Column: 1471-2350-11-50.nxml--Unnamed_0
Caption: A set of 3**2**  Results of the single SNP association analysis of a 470 kb region on 2q11.2 in hand OA study sampleGeneIIL1R2IIIL1R1IL1RL2IIIIL1RL1IL18R1IL18RAP
Genes (6): IL18RAP IL18R1 IL1R1 IL33R IL36R IL1R2
